Paper: PMC5464945
Gene lists read by software from the paper's tables and supplementary files (Rummagene). Names were converted to human gene symbols, whatever the organism studied; row order is not kept.

Column: v1.xml-Table_1-Gene
Genes (11): CCL5 CXCL10 MBL2 MRC1 NOD2 SFTPA2 TLR1 TLR2 TLR4 TLR8 TNF

Column: v1.xml-Table_3-Gene
Genes (19): ADAM33 CCL11 CCL24 CCL26 CCL5 IL17A IL17F IL18 MBL2 NLRP3 NOD2 STAT3 STAT4 STAT6 TLR10 TLR2 TLR4 TLR6 TNF

Column: v1.xml-Table_4-Gene
Genes (10): CDH1 CXCL12 IL17A IL17F IL18 IL1RN IL6 SFTPD STAT3 TNF
